Paper: PMC8543852
Gene lists read by software from the paper's tables and supplementary files (Rummagene). Names were converted to human gene symbols, whatever the organism studied; row order is not kept.

Column: 13046_2021_2138_MOESM3_ESM.xlsx-Sheet1-Gene_Symbol
Caption: and G. The specific proteins that interacted with circ_0004296 are presented in Supplementary Table **S2**  Additional file 3: Table S2. The specific RBPs interacted with circ_0004296
Genes (132): ABCE1, ABCF1, ABCF3, ABHD14B, ACP1, ACTR1A, ACTR2, ADGRE1, AIFM1, AK1, ALOX12B, APMAP, BAG2, BAIAP2L1, BCCIP, C1orf35, CAPRIN1, CAPZA1, CASP14, CAT, CCDC87, CCNI2, CDK5, COIL, COLGALT1, COMT, CTNND1, CYC1, DDX3X, DDX6, DEK, DLST, DNMT1, DUT, EIF3I, EIF4A3, FARSB, FDPS, FLII, FXR1, GAR1, GCLM, GFM1, GFPT1, GGCT, GNAI2, GSS, GSTM2, H2AZ1, HBB, HK1, HNRNPA0, HSD17B10, IDH1, IGF2BP2, IMPDH2, KHDRBS1, KPLCE, KPNA2, KRT24, KRT4, KRT6B, KRT74, KRT77, KRT78, KRT80, MAT2A, MRPL13, MT-CO2, MTREX, MYH10, MYO1C, NANS, NMT1, NUP155, NXN, OGDHL, OLA1, PAFAH1B2, PCLO, PDCD11, PKP1, PLOD3, PLS3, POLDIP3, PPA2, PRR3, PSPC1, PTGES3, PTPN1, PYCR1, RPL22, RPL23, RPL9, RPS5, SART3, SCFD1, SEC23A, SEPTIN11, SERPINB6, SFXN1, SHMT1, SLC7A5, SMU1, SNRPD3, SNX2, SNX6, SRP68, SRRM2, SRSF5, SRSF6, SSRP1, SUCLG1, TFG, TGM1, TGM3, TIAL1, TIMM44, TJP2, TOMM22, TOP2A, TRIP13, TUBB6, UBA2, UBR5, UBTF, UPF1, VPS35, VPS4A, WARS1, WDR87, ZMYM4

Column: 13046_2021_2138_MOESM2_ESM.xlsx-Sheet1-gene
Caption: completed using ChamQ SYBR qPCR Master Mix Kit (Vazyme, China). The primers (Supplementary Table **S1**)  Additional file 2: Table S1. Primers, siRNAs, probes, and plasmid used in the present study
Genes (5): ETS1, IKZF1, ITGA7, ITGAL, LPAR3
